Paper: PMC6483988
Source: Rummagene, which extracts columns of genes from supplementary tables. Genes are given as human symbols even where the study used another organism, and not in the table's order.

Column: 41419_2019_1591_MOESM1_ESM.doc-0-Target_gene
Caption: of the primers used in this study are listed in Additional file 1, Table **S1**  Table S1, Fig. S1, Fig. S2, Fig. S3, Fig. S4, Fig. S5, Fig. S6
Genes (13): SOX2 ITGAV TMEFF1 WNT5A ZEB2 SERPINE1 WNT11 ZEB1 EGFR NANOG PAX6 PLEK2 POU5F1
